Paper: PMC12214652
Source: Rummagene, which extracts columns of genes from supplementary tables. Genes are given as human symbols even where the study used another organism, and not in the table's order.

Column: 41467_2025_60445_MOESM1_ESM.pdf-9-Downregulated_by_ADA
Genes (5): CCL3L1 IL1B CCL22 IL1A CXCL8

Column: 41467_2025_60445_MOESM1_ESM.pdf-9-Unnamed_3
Genes (5): CCL5 TNFAIP3 PTGER4 FAS NFKBIA

Column: 41467_2025_60445_MOESM4_ESM.xlsx-Table_2-Unnamed_6
Genes (254): RBP7 TRAT1 ICOS CDT1 TOP2A BATF3 FLT3 CD3G MS4A7 DSC2 KRT5 TCF7L2 NEGR1 CEACAM3 CD93 KHDRBS2 TROAP CD8B SIGLEC10 GCSAML COBLL1 ZNF703 STEAP4 KIFC1 IL2RB QPCT KLRC1 CKB CD79A ADGRG1 GPRC5D TK1 TNFRSF17 CDKN1C CYP27A1 NIBAN3 NCAM1 LAMP5 CTTNBP2NL CD3D CDCA5 SPACA3 KLRC2 CD28 VCAN SCAMP5 MAL EPHA2 PLCL1 IFITM3 SHD BLK GLT1D1 CYYR1 ABCC3 S100A9 CKAP2L GZMK GLDC KCNMA1 S1PR5 ANK3 NDRG2 CD22 MKI67 E2F8 CD160 ENHO CD19 MND1 TRABD2A LILRA4 KCNK17 PREX2 CLEC4C PAX5 CRISPLD2 EPHB1 CCNB2 RASGRF2 THEMIS CREB5 SYNGR1 MRAS MZB1 COL19A1 PCDH9 PAPSS2 GASK1B FCRL1 VMO1 TNFRSF21 NRG1 PRG2 MACROD2 FCER2 TNFRSF13C DTL CYP1B1 MAP1A MYCN PTGDR EBF1 CACNA2D3 CUX2 DERL3 IGF1 FMNL2 CDC20 KLRC3 NREP S100A12 ATP1B1 MYOM2 FGFBP2 KLRF1 HMMR AR NPIPA2 SPC25 SMIM24 TCL1A TNFRSF8 HOPX NELL2 CD163 GATA2 C1QA NCR1 NR3C2 CTSL LRRC26 IL7R UPK3A GAS6 CAMK4 AJAP1 MYCT1 POU2AF1 H3C2 MTARC1 IL1R2 CLEC4D CDC45 MCEMP1 CLEC4E GATA1 TCF7 SCT INPP4B PROC MCM10 PTGDS CLIC3 AKR1C3 TP63 CYP2S1 PRF1 CLIC2 HBD PKIB UBE2C TPSB2 SPC24 CDK1 TYMS CST3 ALDH1A1 PHLDA2 TXNDC5 CRYGD FCER1A LMNA PALD1 CALML4 MIXL1 AVP HOMER2 IGFBP7 SH2D1B FCRLA S100A8 CD1C CD24 KIF4A CASP5 PKMYT1 LYPD2 PRSS23 MS4A1 OXCT2 MRC1 HES4 BIRC5 JCHAIN TTC38 CD36 DIAPH3 CLEC10A SLC24A3 ICAM4 LGMN CD34 CPA3 VPREB3 NEURL1 LEF1 SPRED1 FOLR3 FCRL2 FERMT1 DLGAP5 ITGA6 C1orf54 PROM1 P3H2 KCNK10 HLA-DQA2 ASGR2 CAV1 HLA-DQA1 GNLY PCLAF MS4A4A PYCR1 ASIP NCOR2 FCGR1A ERG CEP55 BANK1 SLC12A3 HDC AQP9 CD1E AQP3 NPR3 MGST1 EMP1 TSHZ2 PLA2G7 DUSP16 GZMB CD5 KLRD1 XCL2 TMEM98 CDC6 BEND6 SPON2 TNFRSF25 NKAIN2 CD14 PTCRA

Column: 41467_2025_60445_MOESM5_ESM.xlsx-Table_3-Unnamed_6
Genes (373): LRRN3 RTKN2 PDGFD CD163 S100A8 ZNF331 CD24 MCM10 C1orf21 MS4A1 SH2D1A TCL1A SH2D1B DNAJB1 ENHO VCAN TMEM98 GLT1D1 CD1E PTGDR NCAM1 PRG2 STAM AQP3 LGMN TYMS TK1 GCSAML SMIM24 VMO1 P3H2 ZNF496 CRYGD EDA MRC1 CUX2 CD3G HOMER2 CLIC3 ANKRD55 CCDC141 LYPD2 S100B PRSS23 PTGDS PYCR1 FCRL2 FMN1 TNFRSF17 NEURL1 NRG1 TNFRSF13C SPACA3 NIBAN3 KCNMA1 HLA-DQA1 CEACAM3 GATA1 EPHA2 GZMH MS4A7 MAP1A TXNDC5 AVP EBF1 TNFRSF13B GNLY MTARC1 MIXL1 SPON2 ASIP CREB5 KLRF1 CCL5 EPHB1 RCAN3 ANGPTL1 CD27 PRKCA PTCRA KLRB1 MYCN NDRG2 MYCT1 NELL2 MTFP1 PLA2G7 SLC16A10 HMMR TSPYL2 HLA-DQA2 DUSP16 AKR1C3 SYNGR1 DSC2 RNF157 MS4A4A CD14 KLRD1 FAAH2 PAPSS2 MCF2L2 C1QA CTTNBP2NL TENT5C SHD LAMP5 KLRC3 GASK1B CSGALNACT1 ATP1B1 POU2AF1 CD160 PALD1 CD8A BICDL1 MXRA7 SNTG2 TTC38 NCOR2 TRABD2A FCGR1A STAP1 CTLA4 TLR10 PATJ FMNL2 IL32 TTN SYTL2 KIF4A PCDH9 PCSK1N MYOM2 PREX2 CYYR1 CREM PAX5 CCR6 UBE2C BEX3 CEP55 CD19 ASGR2 AIM2 FLT3 APBA2 EMP1 RBP7 GATA2 IKZF2 SPIB ST8SIA1 FCER2 TNFRSF8 CDT1 PPP2R2B CD36 CYP2S1 PHLDA2 CCR7 PRKN CST3 S100A12 KCNK10 CD8B IGF1 HES4 LILRA4 PTPRK PROC QPCT CA6 H3C2 CD1C ICAM4 TNFRSF25 TNFAIP3 CYP27A1 BACE2 HBD SPC25 SPC24 KIF21A AR GAS6 BATF3 CDC6 KHDRBS2 BEND6 GALM CD3D MATK PASK PLCL1 LAG3 FCRL1 ZNF703 IL7R LEF1 CEP128 FHIT CLEC4D CKAP2L CKB CLEC10A CDHR3 FERMT1 CD93 SCAMP5 COL4A4 IGFBP7 THEMIS DIAPH3 GZMM TNFRSF4 ABCC3 PTMS CCNB2 PROM1 IL2RB ADTRP CDK1 SCT NKG7 MYC TSHZ2 CAMK4 MACROD2 CLIC2 NCR1 NEGR1 PATL2 GPRC5D INPP4B BIRC5 MGST1 DUSP4 DUSP2 MPZL3 SNED1 FGFBP2 SPRED1 ICOS PRKAR1B GLDC HDC GPR171 CRISPLD2 CDKN1C MAL CPNE5 KCNK17 RGS1 CRIP2 CD22 JCHAIN IL2RA ERG IL1R2 TOP2A DOCK9 TCF7L2 FCRLA DLGAP5 NREP FOLR3 BANK1 CD34 HPGD MRAS CALML4 CD79A RASGRF2 RETREG1 SAMD12 TBC1D4 TPSB2 NR3C2 KLRC2 IFITM3 SIRPG PPP1R14A PCLAF CD28 CDCA5 PKIA TSPAN13 TESPA1 LMNA S100A9 VPREB3 AK5 KLRG1 MCEMP1 COBLL1 TRAT1 PIK3R1 CASP5 BCL7A EPHX2 UPK3A TEX9 ALDH1A1 KRT5 HAPLN3 FCER1A STEAP4 SLC12A3 NPIPA2 S1PR5 OSBPL10 CDC45 NPR3 PRF1 LRRC26 OXCT2 LYAR FCRL6 DENND5B CLEC4E CMTM8 BLK ITGA6 CCR4 CLEC11A MKI67 SNX22 HOPX KIFC1 TCF7 GZMK CD69 TNFRSF21 GZMB CYP1B1 CLEC4C PKIB ANK3 C1orf54 DTL CTSL NT5E SSPN CD40LG CACNA2D3 ADGRG1 TROAP TCEA3 MZB1 KLRC1 NKAIN2 MYBL1 A2M CDC20 XCL2 AJAP1 COL19A1 GZMA CAV1 SLC24A3 AQP9 MAST4 AFF3 TGFBR3 NRCAM TP63 PKMYT1 CPA3 E2F8 DERL3 SIGLEC10 MND1

Column: 41467_2025_60445_MOESM6_ESM.xlsx-Table_4-Unnamed_6
Genes (255): SGK1 GNGT2 CTSL ZDHHC1 CD74 CES1 ARL5B SOCS3 EMB TMTC2 TAP1 L1TD1 C1QA IER2 TEX14 AHNAK FOSB PLBD1 EPSTI1 MT1E SLAMF7 RABGEF1 PTGS2 GAS2L1 CRIP1 MTSS1 NEURL1 STAT1 MT1F AHR ID1 MCL1 VIM A1BG SAMSN1 PTMS FBN2 TNFAIP3 MCEMP1 CAMK2D GK MGST1 HEG1 GBP3 SNED1 DOCK4 RFLNB HES4 CUL1 CABIN1 FCAR OASL PTX3 S100A8 KLF10 NFKBIA S100A12 AGPAT4 GPR183 SPATS2L ZFP36L1 HLA-DQA1 SETBP1 F5 MX1 WLS CALML4 PEA15 TPPP3 DNPH1 WARS1 IFI44L IRF7 SRC PPIF CXCL8 SERPING1 PELI1 TCF7L2 PTPN22 IFIT1 CAMK1D NFE2 CCL3L1 MTARC1 TRANK1 SEPTIN11 HLA-DMA QPCT SELL DUSP6 VMO1 DUSP2 SLC2A3 CXXC5 SLC49A4 RETN PPM1N HLA-DMB HLA-DRB5 EREG EVA1B LGALS2 PID1 LAP3 CCR1 ARHGEF11 PLAUR NAMPT FMNL2 CDKN1C PSTPIP2 FABP5 TRIB1 MS4A4A ZFP36 HLA-DQA2 SGMS2 CROCC NME1 PRKACB FNDC3B MGLL CEACAM3 HELZ2 F13A1 SMAD3 RNASE2 MX2 BATF3 GBP5 TUBB6 PADI4 MYCL PLCB1 NFKBID ISG15 ALOX5AP CCL3 ELL2 JUNB FCGR3A RIGI MCTP2 TAGLN2 CASP5 LMNA LIMK2 CKS1B ACSL1 HERC5 VRK2 CR1 MT2A CYP1B1 C1QB RBP7 PARP14 APOBEC3A CLEC10A IER3 TBC1D2B LYPD2 S100A9 APOL3 IFI44 FOLR3 ADA STEAP4 OAS2 HMGB2 DDX60 CD99 ISG20 VCAN ATF5 FOS SASH1 HLA-DRB1 RGS2 DAAM1 MAFB BTG2 IRF2BP2 PDE4B EIF2AK2 ANXA1 CLEC4D CD9 JUN CYP27A1 MT1X HLA-DPA1 ST6GALNAC3 CD79B ICAM1 HBEGF GBP4 CMPK2 NEXN SAMD9L ANKRD28 IFI6 CKB RRAS MSR1 DUSP1 IFIT2 RHOC TNNT1 PNPT1 DSC2 MARCKSL1 TAGLN ARHGAP31 FAR2 ARL4C AQP9 EGR1 ANKRD22 GBP2 THBS1 CD83 RSAD2 LIPA TNF ICAM4 RTN1 SOD2 HSPB1 DYSF LMNB1 HLA-DRA MXD1 S100A10 IL1B PTP4A3 IER5L MARCO GBP1 CXCL10 OAS3 RUNX3 G0S2 XAF1 PLD4 IFIT3 HLA-DPB1 FCGR1A NLRP3 SIGLEC1 CRISPLD2 HLA-DQB1 RNF185 VNN2

Column: 41467_2025_60445_MOESM7_ESM.xlsx-Table_5-Unnamed_6
Genes (290): AREG CCL5 TEX9 ODC1 FLT3 TREM1 KLRC2 NKG7 GADD45A CD3D MS4A4A CXCL5 CD38 C1QA PLD4 CCL7 CD19 FGFBP2 ELL3 DLL4 AQP3 TCF4 CD86 IL1B CD3G GZMH LIMCH1 GNG7 RHOB CD70 NPM3 GIMAP5 MAOA METTL1 PDZK1IP1 MACC1 LPCAT2 CLEC4E HLA-DQB1 MMP9 SERPINB2 IGLON5 BLNK SLC25A37 GZMB LRRC26 LIME1 LDHB MYLIP MYC BLVRB PTPRS CCL23 FPR3 GLRX5 LAD1 MMP7 FSCN1 MS4A7 SELL SLC29A1 ASPM IRF4 BHLHA15 SLC25A39 TCL1A TSPAN13 PNOC AK8 MKRN1 ZBTB32 HBA1 MTHFD1L FCRLA DIAPH3 TESC ALAS2 GADD45B CXCL3 PAICS VPREB3 MILR1 BCL2L1 SEMA6B SCIMP RRM2 S1PR5 SLC15A4 JCHAIN ADAM28 ARRDC3 KLRD1 NEFH ZMYND15 ITM2A CD14 PYCR1 TCF7 PASK SERPINF1 MAP1A PID1 DST PMP22 STAB1 CXCL1 TNFRSF17 FLT3LG AOAH CCL19 SUSD3 SLC8A1 FGL2 HPD CKB TBX21 KPNA2 RIOK3 XCL2 FABP5 EMP2 PTCRA RASGEF1B POU2AF1 CD300C C1QB TLR9 CXCL10 TRIM58 PLAT FCAR KLF2 PUS7 MZB1 HVCN1 CCL22 LEF1 PABPC1 AHSP NR4A3 GYPC FCGR1A BAG1 TNFRSF13B CD3E KIR3DL1 TC2N MYBL2 CD300A CST7 CAMK4 RTN1 PFAS SH2D1B AFF3 CD8B NPW HK3 TMEM238 GAS6 BCAR3 CD247 CD276 IFNG LILRA4 LILRA5 SPIB SLC35F3 CHMP1B THEM4 ZNF366 CTU2 SLC32A1 CD93 COBLL1 SMPD3 IGF1 CD69 LTB CLIC3 MYOF HBM GZMA CCL2 HBD STRADB MIXL1 ALOX15B FCGR3A FKBP8 MEF2C SEMA7A TNFRSF13C TENT5C SOX4 PSAT1 RCAN3 CD79A PTGS2 XCL1 ENC1 SCT CNKSR1 VCAM1 VMO1 PRF1 KLRC3 HMSD CXCL13 CTSW TNFRSF25 VCAN MAP3K8 HOPX CSRP2 NME1 CYP7B1 DERL3 ADIPOR1 ELL2 CD79B ID2 INSM1 MATK MT1G FBXO7 ZNF331 KLRC1 FCGR2B PPM1N CLEC5A CAVIN3 LST1 DSG2 MAL APOBEC3A PDPN FCRL5 NR4A1 DCAF12 POLR3G TVP23A PMAIP1 YBX3 BANK1 MS4A1 GUK1 NCCRP1 SCARA5 SNCA PPP1R17 S100A12 IFIT2 LAMP5 HLA-DQA1 CHST12 HBA2 NR4A2 MMP14 CALCRL PLAAT2 RALGPS2 ALOX5 HES4 FCER2 CD6 LMO2 NLRP7 PDLIM1 BNIP3L MIMS2 HBB RTN2 KRT5 VPS37B CCND1 UCK2 GNLY OLR1 COL5A3 FXYD2 PER1 S100A9 CD5 MT1M SLA2 KCNN3 CD27 S100A8 DNASE1L3

Column: 41467_2025_60445_MOESM8_ESM.xlsx-Table_6-Unnamed_6
Genes (242): CFD VSIR MT1F NISCH CD38 FFAR2 GAPDH BTG1 ICAM3 IER3 CCL7 ISG15 CD9 IL19 MT1X SYNJ2 HACD4 HPCAL1 MARCKSL1 IL27 FGL2 SP140 LAMB3 IL24 KLRB1 SAMHD1 C1QB APOL2 MX1 LACC1 EVL NEURL3 TNFAIP2 CCL4L2 PPCDC FPR1 TGFBR2 FABP5 MCEMP1 FBP1 EEF1D IL6 SLC2A3 IL10 RAC2 SNX2 MT1H GAPT EGR1 CYP27A1 CD163 C1QA CCL3L1 FERMT2 GIMAP7 ETV6 CD36 CCL18 C1orf122 TNFSF10 PTGS2 CAT ANKRD22 TNFSF13B HLA-DMB MT1A YIF1B RGL1 ETHE1 PDXDC1 CD3E C11orf96 ETV7 IFITM1 S100A8 CIAO2A LDLRAD4 PLAAT4 ABCG1 PAPSS1 FCN1 IL1A SLC7A11 LST1 NRG1 PPM1N NIT2 CREG1 VMO1 SCIMP LGALS3 LILRA5 CD3D MCRIP2 ABHD12 MT1M RIPK2 HPSE GAS7 CCL23 SLC11A1 PRDM8 LGMN XAF1 OAS1 CXCL3 TNFSF8 TGFBI PLD3 MT1G RSRP1 F3 TBC1D2 TRIB3 TNFRSF10B PLA2G7 SOS1 PPP1R17 LILRB1 HCAR2 SPOCK2 ST3GAL1 HHEX CSF3 AARS1 SESN2 CD84 SPN SEMA6B CXCL8 RUNX3 PNRC1 NPL ARHGDIB TRPM2 ITGB2 TNFAIP3 RPS14 CXCL9 SLC44A1 ISG20 TM4SF19 SLC1A5 TMEM176A PACC1 PTPRCAP RORA TMEM176B ADAP2 IFITM3 VCAN FAM241A CD93 MGST1 MPP1 CSF1R IFIT1 CD7 CXCL1 NTAN1 HBEGF HS3ST1 THBS1 GUCY1B1 IRF8 MYO1G SAT1 RPS6KA1 CTSD JDP2 C1QTNF1 RSAD2 ZC3H12A IFIT2 XPOT SLC39A8 MMP9 SERPING1 PPM1K EEPD1 MET DOK2 LCK DNMT1 RPS13 APOBEC3A NFXL1 EHD1 PTPRE ANXA1 IFIT3 IL1B HES4 GBP1 HSPB1 FCGR3A CXCL2 ACOT13 VAMP8 CD2 CCL2 CXCL16 CCL8 FOS NDUFS8 ZFP36L1 STAB1 MT1E ANXA4 ATF4 INHBA SLC25A37 PABPC1 CXCL10 ACP5 FUCA1 S100A12 NCF2 CXCL5 CALHM6 BLVRB CTSB SGK1 CAMK1 SERPINB2 TNFAIP6 IL36G RBKS LILRB2 IL18BP CD300E GLMP LY6E RCBTB2 CCL4 CCL3 CCL20 AIF1 LYZ GPNMB MT2A FCER2

Column: 41467_2025_60445_MOESM9_ESM.xlsx-Table_7-Unnamed_6
Genes (205): OLFM1 GPAT3 JAK2 FBP1 CMPK2 CASP5 CX3CR1 FCGR2B SAMD4A RNF125 CST6 CCL7 EPHB2 PLCB2 MT1X DAGLB IL1A MET HS3ST1 GUCY1B1 STAB1 VSIR BRI3BP ATP1B1 CD302 SPINT1 EDN1 MNDA RGS18 CCL2 IL1B BCAT1 ASGR1 THBD IFI44L CXCL2 TREM1 EGR1 C1QB HIVEP3 RFX2 SORL1 P2RY14 ASPHD2 GPNMB ETV7 TNIP3 TPCN1 RNASE1 PLAAT4 HAPLN3 IL27 RSAD2 OSM TXN ARPIN APOC1 IL1R2 GBP5 IL2RA MERTK AIFM2 DUSP4 LMNB1 ADGRE1 ALDH1A1 CD99 CCL8 CD84 SLAMF1 ZNF503 PTGFRN PCSK5 SCIMP SLC39A8 NR4A3 CXCL9 CD300E FZD2 LGMN MMP19 IL15RA IL31RA APOL3 NOTCH3 VCAN SASH1 TNFRSF11A CCL20 ITGB8 FAM20A STEAP4 GPX3 HTRA1 PID1 EPOP MT1M DENND1B EPS8 IL32 CTSL TGFBI CD163 CXCL11 MS4A6A CCL3 MT1HL1 CYP27A1 CLEC10A MS4A4A LAMP3 CXCL1 CAMK1 ST3GAL1 OLFML2B CCL4L2 GGT5 SERPING1 MT1H ETV5 SERPINF1 AOAH PIR PDE4DIP SUCNR1 NQO1 PLEKHG3 P2RY13 PHACTR1 RAB3D JAG1 CCL4 TXNRD1 ASGR2 CCL24 MT1E CD80 F11R MT1G ANKRD22 ADAMDEC1 C1orf122 CALHM6 MT2A IL21R SPP1 PPM1N CD38 VSIG4 CXCL10 NRGN SDC2 MYCL DCSTAMP SERPINB2 GM2A BASP1 CSF3R ME1 C1QA SLC40A1 PDPN IDO1 L1TD1 TCEAL9 RNF122 DSC2 SLCO2B1 GPR160 IL1RN CCL3L1 SLC11A1 CRIM1 CXCL3 KIAA0040 ITGAE CCR2 TNFAIP6 VMO1 ACOD1 SLC16A10 CD14 EPHX1 PTGS2 FN1 EGR3 PALLD ZNF618 MT1F TNFSF10 CXCL5 SOCS1 NMT2 CD93 TIFA SIGLEC1 LPL ALDH2 GSR MRC1 NR1H3 ZNF808 PLEKHM3 JAML CYP1B1

Column: 41467_2025_60445_MOESM10_ESM.xlsx-Table_8-Unnamed_6
Genes (181): ABTB3 LAIR2 PCSK5 PELI2 FANK1 HACD1 SPON2 LMNA TTN ADA CERS6 PRSS23 DUSP4 RASGRF2 HLA-DMA CCR10 RGS1 CX3CR1 NR4A2 PARP8 TBX21 DUSP10 NINJ2 ICA1 PDE4D CEP128 EFHD2 LGALS3 ZC2HC1A LRIG1 PPM1M ST8SIA6 ST8SIA1 MYL6B GZMB TXK C1orf162 KLRG1 ENTPD1 IL6ST TSHZ2 VAV3 CLIC3 ID3 SAMD12 FABP5 APBA2 KAT2B TOX DUSP2 HLA-DQA1 FCRL6 FAAH2 HLA-DRB5 MT1E PAM TIMP1 LST1 HLA-DQB1 GZMH ADGRG1 RIPK2 NELL2 TNFSF13B CHD9 SPINT2 SGMS1 SYTL3 CCL4 F5 HLA-DRB1 TOB1 RAPGEF6 PLCB1 MYBL1 ARHGAP26 FRY C1orf21 NKG7 STAM LYAR GBP4 LUZP1 HPGD CD8A BACH2 FOS PPP1R15A DUSP1 BHLHE40 PTMS UST CXCR3 HOPX KLRD1 FCRL3 KLRK1 GBP1 KIF5C PRKCA HLA-DPB1 NCALD PRKN TNFRSF18 TAFA1 SESN3 IKZF2 IL7R CD74 PTTG1 CCL5 AP3M2 EDA CMTM8 ADAM23 TNFAIP3 CDCA7 FGFBP2 GZMK TIGIT CFH ZEB2 PASK ICOS CTSW TAP1 RIC3 FOXP3 KIF13B PRF1 CCR7 TGFBR2 EVA1C ANK3 MARCKSL1 ARL4A CDHR3 GZMA HLA-DRA ABCB1 NSG1 EZH2 PMAIP1 ID2 PLEK CTLA4 CST7 CPNE2 CCDC141 IL2RA SAMD3 SELL EPSTI1 ARMH1 INPP5D DPP4 CD8B SOCS3 AUTS2 LDLRAD4 RAB37 KLRB1 CDK17 TANC2 GPR65 HLA-DPA1 NEO1 GCNT4 ARAP2 PTPRM RTKN2 PTPN13 FMN1 CR1 FKBP11 GNLY FAM117B S1PR5 PLEKHA5 FHIT CTSH

Column: 41467_2025_60445_MOESM13_ESM.xls-Figure_6-Unnamed_1
Genes (53): ATP6V0D2 MRC1 LPL CORO2A PTGFRN FRMD4A RNF125 CD36 SMYD5 ATIC UBASH3B ACP3 CAMK1 DOCK3 STAC ST14 PMFBP1 FLRT2 ABHD2 RAB42 TMEM236 ACVRL1 TRIM14 APOC1 SORT1 RAD51AP1 SPRED1 FABP5 RNASE1 GPNMB ARHGAP18 MRTFB TMEM53 PMP22 FPR3 CD276 SLCO2B1 GPATCH4 CLEC1A FUCA1 RAB7B SPRY2 PRKCA CD9 NCEH1 LDLRAD3 PTPRO KCNK13 APOE SPP1 CD180 LIPA DZIP1L

Column: 41467_2025_60445_MOESM13_ESM.xls-Figure_6-Unnamed_3
Genes (90): SDS PMFBP1 MSR1 CYSLTR1 SLC23A2 P2RY6 MRC1 CD180 ASRGL1 STARD13 DNAJC25-GNG10 ITGB5 VAMP5 CSF1R CCDC112 GALM DAB2 SPRED1 ITGB7 CEBPE SLC31A1 SHB CD36 IDH2 ACE LGMN CAMK1 KCNMB4 RAB7B S1PR2 ATG4C DHRS9 CCL7 CD276 FYB1 RAD51AP1 TNFRSF11A HS3ST1 MARCHF1 SLC36A1 ARHGAP6 ARHGAP18 GIMAP6 FPR3 DNASE2 TRERF1 PHETA1 ETV5 FKBP9 JAKMIP2 PAQR8 TDO2 CD163 KCTD12 TLR5 SDC2 RAB42 SUCNR1 EPAS1 PTPRO CCR3 SDC3 NDC80 OLFML2B SLC46A1 P2RY11 HSD3B7 ABHD10 SLC7A8 GPNMB ABCC5 PMP22 ATP13A2 RNASE1 PROCR CELF6 TNFSF12 ST14 DUSP6 ATP6V0D2 ACP5 UBASH3B SLAMF8 CD209 NHSL1 CD9 CD163L1 FUCA1 EMP1 PLA2G15

Column: 41467_2025_60445_MOESM13_ESM.xls-Supplementary_Figure_6-Unnamed_1
Genes (86): SGPP2 SCN1B INHBA CCL4 CCL4L2 CRIM1 CLEC4E PNPLA1 CD274 LPAR4 CCL3L1 AK4 SOD2 GJA3 CA12 EBI3 TNFAIP6 IL36G GJB2 TRAF1 NR1H3 CYP27B1 PI3 LRRC32 ITIH1 MARCKS CSGALNACT1 COXFA4L3 EBF1 COL24A1 FAM124A CCL22 NDRG2 GRAMD1A SCARF1 MGLL MCOLN2 CHST2 RDX RASGRP1 CXCL8 DPYSL3 IDO1 ITGB8 MYO1B ORM1 LAD1 NRCAM ASAP2 SLC2A6 ACO1 MET WNT5A PKIG RNF144B BAALC ST3GAL4 SLC9A9 IRAK2 TMEM132A ALOX15B TNFRSF4 TNIP1 IL1A C1QTNF1 CCL1 PKD1L1 TMEM119 ADORA2A SHF LSS ANKRD1 ELOVL7 UPB1 SLAMF7 CCL3 NEDD4L IL2RA TNIP3 PLEKHM3 SERPINB7 EMILIN1 HS3ST3B1 CD80 SLC1A2 IL1B

Column: 41467_2025_60445_MOESM13_ESM.xls-Supplementary_Figure_6-Unnamed_3
Genes (219): TNFRSF9 LPAR4 PPP3CC ULK2 SNX10 NRCAM SLAMF7 NEDD4L CNKSR3 NSUN7 CAVIN4 EMILIN1 MAS1 LSS PLD1 MFAP5 AP1S3 IQUB EBI3 OPTN SSTR2 ADTRP IL2RA MSANTD3-TMEFF1 BIRC3 WNT5B BMP10 ITIH1 CCL4 ITGAV EEF1AKMT3 TNIP1 IRAK2 OGFRL1 TNFAIP3 CD200 SSPN ITGB8 C1S RNF144B PNRC1 LAMA3 GRAMD1A SLC35F2 ANKRD33B CAMK1G AMOTL2 COA1 ANKRD1 STEAP3 GJB2 GJA3 GRAMD2B IL7R IL36G ADGRE1 SYNPO2 TVP23A C1orf226 HIVEP2 ACOD1 CKB SLC24A3 OSBPL9 TTC39A TRMT61A MAP3K5 PKIG NBN CCR7 LAMP3 AMPD3 NBPF8 COXFA4L3 NOS1AP MET WNT5A MCOLN2 AK4 MTURN CYP27B1 STON2 PI3 EOGT PALLD FAS AKR1B1 MSC DRAM1 GGH CUL1 KCNE5 TIAM2 CLEC4E MPZL1 SERPINB7 CCL5 ADORA2A SLC1A3 ADAMTS14 C1QTNF1 BAALC MSANTD3 GM2A FBXW10B ALOX15B SPSB1 TMEM119 CRIM1 ELOVL7 ABTB2 NEURL3 HPD STK26 PDGFRL KYNU SLC1A2 ICAM1 CLIC4 CD80 IL32 PTGER4 AK8 IDO2 NBPF9 F2RL2 TNIP3 METTL1 JAK3 NR1H3 NFKBIA SLAMF1 TNFRSF4 CHI3L1 TRAF1 PPA1 TRIB2 E2F7 MYO1B TJP2 UBTD2 IL15RA TSPAN33 PLEKHG3 IL36RN RFFL CYB5A AGK SOD2 MREG SCN1B UPB1 HDAC9 PLEKHM3 TXN DNAJC6 HSD11B1 C3 CCL3 ENTHD1 SLC41A2 LRRC32 TMOD1 NR4A3 TNFAIP6 BHLHE41 MYO5C EPOP RDX ABCA10 LAD1 ZFHX2 WTAP DCSTAMP PDE4B EDARADD ACSL1 FMNL3 ST3GAL4 PDE4DIP ZC3H12C INHBA ACO1 APOO CR1L URGCP VAV2 TRIM16 NIBAN1 C22orf42 CDKN2B RFTN1 PDPN NRP2 SLCO5A1 PSTPIP2 SAMTOR IDO1 SLC2A6 SGPP2 DNAAF1 AKR1C1 CCL15 SULT1C2 CD274 L2HGDH RCN1 RUNX2 HS3ST3B1 LIFR SLC9A9 PVR APOL3 ADAM19 EDN1 BMAL2 CD83 SELENOI RAPGEF2
